Paper: PMC7774245
Source: Rummagene, which extracts columns of genes from supplementary tables. Genes are given as human symbols even where the study used another organism, and not in the table's order.

Column: v1.xml-Table_2-Causal_Gene_s_Disorder
Genes (15): ACAD9 AIFM1 BTD DGUOK DLD DNM1L ETHE1 FLAD1 GOT2 HLCS SCO2 SLC19A3 TPK1 TRMU TXN2
